Gene lists read by software from the paper's tables and supplementary files (Rummagene). Names were converted to human gene symbols, whatever the organism studied; row order is not kept.

Genes (21): ADAM19 CCL11 CCL2 CCL5 DEFB1 EGF EGFR IL17F IL18R1 IL23A IL25 IRAK3 LMAN1 LY86 MEFV PTGDR TGFA TGFB2 TGFBR1 TLR4 TNFRSF18
Column: gb-2008-9-9-r143.nxml--Unnamed_0
Caption: correlate with levels of between-species divergence, since both depend on the neutral mutation rate [**2**]  Pairwise HKA testsGeneDEFB1ADAM19CCL2LMAN1LY86PTGDRTGFATNFRSF18CCL11CCL5EGFEGFRIL17EIL17FIRAK3IL18R1IL23AMEFVTGFB2TGFBR1TLR4

Paper: PMC2592704
